Paper: PMC6947145
Source: Rummagene, which extracts columns of genes from supplementary tables. Genes are given as human symbols even where the study used another organism, and not in the table's order.

Column: jcm-08-02161.nxml--Target
Caption: The use of miRNA-based gene therapy against cancer is very promising (**Table 2**)  miRNAs and their respective TCA or TCA-related enzyme targetsPDHXPDHBASCT2IDH2IDH1[110][111]
Genes (5): IDH2, IDH1, PDHX, SLC1A5, PDHB
